Gene lists read by software from the paper's tables and supplementary files (Rummagene). Names were converted to human gene symbols, whatever the organism studied; row order is not kept.

Genes (5): BLK, CASP3, CD40, FCGR2A, ITPKC
Column: v1.xml-Table_3-Gene_locus

Paper: PMC13696856
